Paper: PMC11975878
Source: Rummagene, which extracts columns of genes from supplementary tables. Genes are given as human symbols even where the study used another organism, and not in the table's order.

Column: Table1.xlsx-family1-Gene_refGeneWithVer
Genes (21): ABCA4, BAP1, BRCA2, DACT1, ELP1, ERCC4, FLG, FSCN2, GBA1, GMPPB, HSPG2, MYO1H, NLRP1, PLEC, PLOD1, RP1L1, SCN9A, SETD5, TBX22, TRPV3, WIPF1

Column: Table1.xlsx-family2-Gene_refGeneWithVer
Genes (16): AIRE, APOB, ATP7B, BBS9, COL1A1, CPAMD8, FLG, FRAS1, GSN, GTF2IRD2, NELFA, OSMR, PRMT7, PTPN22, ROBO3, USH2A

Column: Table1.xlsx-family3-Gene_refGeneWithVer
Genes (14): ARPC4, CEP78, COL4A1, FANCI, HLA-B, HLA-DRB1, LETM1, METTL27, NR2E3, PIGQ, PRPH2, RP1L1, UBE3B, VARS1

Column: Table1.xlsx-family4-Gene_refGeneWithVer
Genes (15): AP3D1, ARHGEF18, COL5A2, CTDP1, HLA-B, HLA-DRB1, HMX1, IL1B, KIDINS220, KMT2B, KRT14, LCAT, SLC29A3, ST14, VARS1
